Paper: PMC6993283
Source: Rummagene, which extracts columns of genes from supplementary tables. Genes are given as human symbols even where the study used another organism, and not in the table's order.

Column: JMedLife-12-419.nxml--Participant
Caption: and companions or bystanders were interviewed. The characteristics of the participants are shown in **Table 1**  Characteristics of participantsC1C2C3C4C5C6C7H1H2H3H4C8C9L1L2
Genes (9): C6, C7, CYRIB, RLN2, C4A, C3, C2, C9, C5
